Paper: PMC8176313
Gene lists read by software from the paper's tables and supplementary files (Rummagene). Names were converted to human gene symbols, whatever the organism studied; row order is not kept.

Column: main.nxml--Candidate_gene
Caption: × 10−5. The characteristics and association results of the 15 variants are displayed in **Table 2**  Association between SNPs and leprosyaRAB32HIF1ABATF3LACC1CTSBTNFSF15CDH18SLC29A3DEC1FLGNOD2IL18RAP/IL18R1BBS9CCDC88BIL23R
Genes (14): BATF3, BBS9, BHLHE40, CCDC88B, CDH18, CTSB, FLG, HIF1A, IL23R, LACC1, NOD2, RAB32, SLC29A3, TNFSF15
